Paper: PMC7907455
Source: Rummagene, which extracts columns of genes from supplementary tables. Genes are given as human symbols even where the study used another organism, and not in the table's order.

Column: Table_1.XLSX-Sheet1-Table_S1_Primers_used_in_the_current_study
Caption: were produced by Sangon Biotech (Shanghai, China), and the primers used are listed in **Supplementary Table S1**  Click here for additional data file
Genes (5): CCL2, FGF10, FGF8, TLR4, IL1A
